Gene lists read by software from the paper's tables and supplementary files (Rummagene). Names were converted to human gene symbols, whatever the organism studied; row order is not kept.

Genes (5): ENTREP1 FASLG LSAMP PIGN SAG
Column: jpm-11-00034.nxml--Gene

Paper: PMC7825795
